Paper: PMC5218480
Gene lists read by software from the paper's tables and supplementary files (Rummagene). Names were converted to human gene symbols, whatever the organism studied; row order is not kept.

Column: pone.0169128.s005.xlsx-LIST_A-Symbol
Caption: expression following the combination treatment were selected using the fold change filters outlined in **S1 Table**  Gene expression profiling analysis.(XLSX)  Click here for additional data file
Genes (66): A4GNT ABCC12 ACY1 BIN1 C1QL1 CALHM5 CAMK2N1 CAPN14 CASKIN2 CD79A CDHR5 CDKN2B CMKLR1 CNN1 CYB561 DEPP1 DUSP10 EBF3 FAM167A FAM174B FIZ1 GAP43 GIMAP4 H1-3 HAMP HLA-DPB1 ID3 INKA2 IRGQ ISYNA1 JSRP1 KRT8 KRTAP10-11 KRTAP10-2 LOC730098 LRRC4B MAPK11 MYO3A NPB NR4A2 OASL OLFML3 OR4N2 PLEKHG5 PODN PRB3 PRF1 PRRT2 PRSS12 RASL12 RCAN1 RNFT2 SAMD14 SNX32 SOX15 SPINT1 SPTSSB TLCD5 TMCC2 TMPRSS4 TMPRSS6 TUBB4B VCAN VPS37D WNT11 ZSCAN30

Column: pone.0169128.s005.xlsx-LIST_B-Symbol
Caption: expression following the combination treatment were selected using the fold change filters outlined in **S1 Table**  Gene expression profiling analysis.(XLSX)  Click here for additional data file
Genes (75): ABCC4 ACBD3 ACTR2 ADSS2 AHCTF1 ARFIP1 ARID1A ARL8B BCAT1 BCL10 BDP1 BET1 BLTP3B BRD1 CAPN2 CNEP1R1 CNOT2 DGCR2 DMAC1 EDEM3 ESF1 FAHD1 FUBP3 GK GPN3 GTPBP10 HNRNPA1 IBTK ILF3 ING1 LRRCC1 LRRFIP1 MED14 N4BP2L2 NDUFAF7 NOAZFP NOM1 NRIP1 OGT PANK3 PIK3R1 PPP3R1 PRELID3B PTTG1IP RFX7 RNF170 RNGTT RSRP1 RWDD3 SH3YL1 SLC12A2 SLC1A5 TAF9 TAMM41 TAOK1 TFRC TMA16 TMEM33 TMEM50B TNKS2 TOGARAM1 TP53 TRMT61B WDR75 WDSUB1 ZBTB11 ZDHHC17 ZEB2 ZFP14 ZNF146 ZNF148 ZNF268 ZNF28 ZNF507 ZNF655

Column: pone.0169128.s005.xlsx-LIST_C-Symbol
Caption: expression following the combination treatment were selected using the fold change filters outlined in **S1 Table**  Gene expression profiling analysis.(XLSX)  Click here for additional data file
Genes (20): CCDC152 DDX43 ECM1 GSTM3 IL23R KRT8 LRRC75A MAGEB2 MBOAT4 NKD1 ORM1 PIWIL2 RGS16 RHOB SRD5A1 TIPE3 TMEM200A TMEM51 TMEM53 VCAN

Column: pone.0169128.s005.xlsx-LIST_D-Symbol
Caption: expression following the combination treatment were selected using the fold change filters outlined in **S1 Table**  Gene expression profiling analysis.(XLSX)  Click here for additional data file
Genes (41): ADK AEBP2 AFF3 BCAT1 CACNA2D3 CARD8 CCNY CCT5 CDK5R1 COG3 CPM CREB1 CUL4A CUX1 DEPTOR DFFB DIAPH2 DNAAF10 DNAJB6 DNAJC13 DTX4 FOXP1 GNAQ IPO11 LARP1B LMF1 MAT2A PPFIA1 RASA1 RASSF2 RB1 SH3YL1 SKA2 STRN3 TFCP2 TMEM135 TTC7A UFL1 VPS4B WIPF1 ZRANB3

Column: pone.0169128.s005.xlsx-LIST_E-Symbol
Caption: expression following the combination treatment were selected using the fold change filters outlined in **S1 Table**  Gene expression profiling analysis.(XLSX)  Click here for additional data file
Genes (103): ABCG1 ABHD8 ACSM1 ADAM28 ADCY4 ADGRE1 ADGRL1 AGPAT4 ALOX5 ANTXR1 ANXA2R APOE ARL4D BSPRY CCR3 CCRL2 CD40 CD59 CD70 CD9 CDC14B CDKN1C CFAP263 CHST12 CNFN COL5A1 CYP2R1 DAB2 DHRS1 DLEU7 DNASE2 DNM1 EFEMP2 EIF4E3 F11R FKBP1B FPR2 FSCN1 GPC3 HLA-DMA HLA-DMB HLA-DPA1 HLA-DPB1 HMOX1 HOXA13 HRH1 IFI6 KCNH2 KCNK17 KDR MAFB MEI1 MEST MLLT11 MMP9 MPO MTMR1 MXRA7 NIM1K OLR1 OPTN PCGF2 PDE4B PHC1 PHLDA1 PLEKHA8 PLS1 PPFIBP1 PPM1M PRRT3 RAB11FIP4 RAB11FIP5 RGS3 S1PR2 SAMD9L SAT1 SCAMP5 SCRN1 SERPINB9 SH3PXD2B SIRPG SLC68A1 SLC9A5 SMOX SORT1 SPINT1 ST3GAL2 SV2A SYT11 SYTL1 TESPA1 TEX19 TFAP2C TMEM169 TNFSF14 TREM1 TRIM7 TSC22D1 TUFT1 USP53 UST VWA5A WNT1

Column: pone.0169128.s005.xlsx-LIST_F-Symbol
Caption: expression following the combination treatment were selected using the fold change filters outlined in **S1 Table**  Gene expression profiling analysis.(XLSX)  Click here for additional data file
Genes (247): ABCE1 ABHD15 ACYP2 ADGRA3 ALCAM ALG13 AMMECR1 ANKLE1 ARID1B ARL1 ARMC5 ARSB ASNS ATAD2B ATF7IP ATL3 ATP2B1 B4GALT6 BAG2 BCLAF1 BLZF1 BST1 C12orf56 CARNMT1 CASD1 CBFB CCNJ CCP110 CCSAP CDK12 CDK6 CEBPD CENPC CENPH CEP135 CEP15 CEP43 CERKL CFAP97 CHCHD4 CKAP2 CMPK1 CNOT6L CPEB2 CSPG5 CTDSPL2 DBF4 DCAF16 DCTN5 DDX59 DENR DEPDC1 DHFR DIS3L DLGAP4 DNAAF5 DOCK7 DPY19L3 E2F6 E2F8 EEA1 EFCAB11 EIF2B1 EIF4E EIF4G2 EPC1 EPDR1 ERCC6L2 ETFRF1 EXOC1 FBXL17 FBXL4 FBXO4 FCF1 FEM1C FOXP2 FYRD1 G2E3 GABPA GALNT1 GALNT7 GBE1 GCFC2 GEN1 GINS1 GNB4 GNPNAT1 GTF2IRD2 GTF3C6 GTPBP6 GUF1 HMGB1 HMGCS1 HNRNPH3 ICE2 IDI1 IL6R IMMP2L ING5 JADE1 JADE2 KCNK10 KCTD15 KIAA1586 KLF11 KLHL42 KMT5B LAGE3 LANCL2 LEMD3 LGR4 LRP11 LRRC34 LYRM2 MAD2L1 MANEAL MAP3K20 MAP4K3 MBNL1 MCM9 MED13 MEF2D MPHOSPH9 MRPL42 MS4A6A MSL1 MTM1 MZT1 N4BP2 NAA16 NAA25 NADK2 NIN NIP7 NIPSNAP2 NME4 NNT NUCB2 NUCKS1 OSM PACRGL PAIP1 PARPBP PCBD2 PCK2 PDCD6 PDCL PDE3B PDXK PER2 PGM2 PHC3 PHF10 PHF14 PHF19 PHIP PIGW PITPNB PITX1 PLD6 PM20D2 POGLUT3 POLR1A PPA2 PPCS PPP2R3C PPP6R3 PRRG4 PSMG4 PTER PTP4A1 RAB11FIP2 RAD1 RCOR3 RDX RIOK1 SCLT1 SCYL2 SENP6 SEPHS1 SETD9 SETDB2 SETMAR SHPRH SIGMAR1 SLC12A2 SLC16A1 SLC25A13 SLC35G1 SLC39A8 SLF1 SMAD4 SMURF2 SMYD2 SPCS3 SPIN4 SREK1 SS18 SUCLG2 SUMO3 SVIL SYNCRIP SYPL1 TAF1B TAF4B TAF9 TASOR2 TESMIN THAP5 THNSL1 TMEM161B TMEM168 TMEM267 TMPO TMX3 TNPO1 TOMM70 TRA2A TWF1 TYMS UBA2 UBE2Q2 UBR3 UCHL5 UNG VPS36 VTA1 WDFY3 WT1 YAF2 ZBTB1 ZBTB14 ZC3H14 ZC3HAV1L ZCCHC10 ZFX ZNF136 ZNF202 ZNF236 ZNF254 ZNF33A ZNF367 ZNF43 ZNF468 ZNF714 ZNF85 ZXDC

Column: pone.0169128.s005.xlsx-LIST_G-Symbol
Caption: expression following the combination treatment were selected using the fold change filters outlined in **S1 Table**  Gene expression profiling analysis.(XLSX)  Click here for additional data file
Genes (159): ABCG1 ADGRL1 AGT AIG1 AKR1C1 AKR1C3 ALDH1A3 ALDH3A2 APBA2 APOBEC3H APOC1 ARAP3 ATP6V0E2 BCL2A1 BCL9L BEX4 BIN1 CADM1 CCDC9B CCL2 CCND1 CD14 CD300A CD40 CD52 CD86 CD9 CDC14B CDKN1A CDKN1C CELSR2 CHI3L1 CHPT1 CHRNA6 CIITA CKAP4 CKB CMKLR1 CPVL CTSH CYP1A1 CYP1B1 CYTIP DACT3 DHRS3 DMKN DNAAF3 DNASE2 DUSP4 ELL2 EMP2 ENO3 EPS8 EVI5L FAM229B FEZ1 FHL1 FLOT1 FPR2 FUCA1 FYN GATA2 GBP5 GDPD1 GLTP GNG11 GPC4 GPR155 GPR78 GPR84 GPX7 GSTM3 H1-0 HES1 HLA-DMB HLA-DPA1 HLA-DPB1 HLA-DRA HLA-DRB1 HMOX1 HRH1 ICAM3 ID1 IER3 IFIT3 IGF1 IGFBP6 IL12A IL21R IL4I1 KDELR3 KLHL3 KRT18 KRT8 LAPTM4B LGALS3 LPAR6 LRG1 LRP10 LY6K MCEMP1 MOCOS MT1H NAV1 NDST1 NEURL1B PACSIN3 PARP9 PFKFB4 PGF PHLDA1 PKDCC PLAAT4 POU4F1 PPFIBP1 PRAME PRKCH PRRT3 PSMB9 PSRC1 PTPN3 RAB13 RHOC RHOH SDC1 SH3BP5 SIGLEC10 SLC12A8 SLC25A23 SLC2A6 SLC35G2 SLC41A1 SLFN11 SMAD1 SMAD7 SOCS1 SORL1 SORT1 SRC SRRT TBC1D8 TBX3 TCEA3 TGM2 THBS1 TKTL1 TLR7 TMT1B TNFSF9 TPM1 TRIM16 TSPAN15 UCN ULBP1 UPB1 UPP1 VWA5A YME1L1 ZNF501

Column: pone.0169128.s005.xlsx-LIST_H-Symbol
Caption: expression following the combination treatment were selected using the fold change filters outlined in **S1 Table**  Gene expression profiling analysis.(XLSX)  Click here for additional data file
Genes (124): ABCB10 ABHD17B ACBD5 AKAP7 ARB2A ARL4C ATF1 ATP2B1 BCLAF1 BLOC1S6 C16orf54 CALCOCO2 CBFA2T3 CDKN1B CEBPD CEP170 CEP20 CLIP1 CNDP2 COL24A1 COPB2 CRCP CREBBP DDX3Y DENND1B DEPTOR DRC8 EMB EXOC1 FAM120C FBP1 FBXO42 FGL2 FLI1 FOXP2 GLUD1 GNAI1 GOLM2 GPD1L GPT2 GTPBP10 HMGB1 HMGCS1 HPS4 IGF2BP1 IGFBP7 IGLL1 IGSF10 IQGAP1 ITGA4 IVNS1ABP JAK2 KCNK10 LARP1B LRIG1 LZTFL1 MANEAL MBNL1 MCL1 MDFIC MRE11 MS4A6A MSMO1 NGLY1 NNT NUCKS1 OTUD6B OTULINL PAFAH1B1 PAK2 PARP11 PBRM1 PCNX4 PHF14 PIK3R1 PPIP5K2 PSAT1 PSPH PTPN2 RAD1 RDX REEP3 RFLNB RIF1 RNF138 RPRD1A RSRC1 SEPHS1 SIRT1 SLC30A6 SLC38A2 SNTB1 SRSF3 ST3GAL3 STAG1 SYPL1 SZRD1 TAF1B TBC1D15 TCF4 TENT5C THBS4 TRNT1 TUBE1 TWSG1 UBR3 UBXN8 UFM1 USP15 VAX1 WDFY1 WDR4 WDR41 YAF2 YES1 ZBED4 ZBTB2 ZBTB33 ZFY ZMYND11 ZNF43 ZNF639 ZNF714 ZXDB
